Paper: PMC4582982 (part 1 of 2)
Source: Rummagene, which extracts columns of genes from supplementary tables. Genes are given as human symbols even where the study used another organism, and not in the table's order.

Column: cas0106-1137-sd9.xlsx-ManoList_v3-R5-Supplementary_Table_S1_Genes_interrogated_in_custom_cDNA-capturing_system
Caption: Table S1. Genes interrogated in custom cDNA-capturing system
Genes (1970): GNG11, GKAP1, MARK2, CRY2, ID2, AKT3, GRK1, GUCY2D, CSF3R, GATA4, EPO, PRKX, KPNA6, EIF3I, DRG2, ARAP1, GRB2, DTX1, HYCC1, GNAS, BMX, ABCC3, CDC20B, ARRDC4, HOXB3, ABCB1, FOSL2, GNA13, PLK3, RPS6KL1, TSSK4, MRTFB, EHBP1, CSNK1G3, DKKL1, AOC2, CDC42BPG, CLDN9, GNG3, IL12RB1, CAMK2G, TRPM6, KAT5, CAMK1, CAV1, BLTP2, FKBP1A, TAF1L, FZD7, EVI2A, SOX2, AAK1, CHL1, HIPK1, ETS1, HERC1, FGFR4, CHRM3, ANK2, GABRR2, DNMT3L, HOXB9, CCND1, HASPIN, ERAS, CREBL2, MAP2K1, EDC4, FOXE1, LAIR1, C18orf32, CDC14B, HRAS, FBXW2, CNKSR3, AGTR2, CLXN, AMBRA1, FAM13A, C8orf34, CABP5, IL18RAP, CAMLG, MYB, NOTCH2, BMPR2, STK35, SMAD1, NTRK1, CAMSAP1, PIM2, ARHGEF5, GLRX, IL1RAPL1, ITSN2, GJB1, CDC7, ADORA2A, RPS6KC1, STK36, HTR3B, AGAP2, IL10RA, ADGRL2, FES, CDC42EP3, HOXB4, ULK4, HTR2A, KL, CNTNAP3, ADGRA1, CABYR, KIR2DL4, EHD4, FRK, SBK1, VRK1, BCLAF1, MAP2K6, IFIT3, TAOK1, CETN3, HOXA10, TSSK6, CBLC, CDC42BPA, CLK1, GNA11, BMP2K, ARHGEF19, C19orf47, HIF3A, AFF4, CDH2, CDKL3, BRD4, LIN28A, CHAF1B, KPNA2, TCF7L2, ARHGEF16, MAP3K10, RXRG, ROR2, ESR1, STK10, KDR, ADORA1, CHRM4, API5, CDK13, HNRNPK, SYK, TSSK2, NEK9, CTNNA1, CAP1, GEM, SOS2, PHKG2, GNGT2, MAP3K7, GPSM2, GML, MAPKAPK3, CFL1, TRPM7, RELA, CREB1, DCAF7, TTK, LMO7, MAPK12, DCAF8L2, CHUK, CLNK, GJA5, DUSP5, MKNK2, CCN1, DNAI1, EWSR1, IL1R1, LPAR2, CCNA1, ADM, FAM13B, ARFGEF3, ARHGDIG, MAPK8, DNTTIP1, EPHA7, FLII, RXRA, CALML4, INPP5D, ARID1B, CHN1, CLDN22, GABRD, ITPR2, HNRNPC, DUOX2, GJA1, KIFAP3, PTPN1, ARHGAP22, DISP2, GRM6, RIGI, DTX2, INPPL1, DDX5, GDI1, PAK1, DMD, CCNT2, VEGFA, ADGRB1, MAP4K4, MAPK9, APEX1, ROR1, MAPK14, SOS1, BAIAP3, ERCC8, INHBA, GJC1, CIRBP, NIPSNAP2, EGFL6, GRK4, HFE, IGFBP1, KRIT1, CCR7, ARHGEF6, BRAF, GRB14, IL3RA, STK24, CCRL2, CRACR2B, GNL1, EFHD1, BFAR, VRK3, CNN2, CTNND2, BUB1, CISH, VDR, CHRNA7, ARHGAP23, BRAP, CAMKK1, RIPK3, CDK11A, FOXO1, ADAMDEC1, INHBB, PTPN2, LMTK1, ERG, ACVR2A, PTPN13, CARD6, ARHGAP33, GAS6, IL21R, FRAT2, HNRNPLL, HPCAL1, DOK3, IFIH1, CMIP, DAXX, CNTNAP4, FER, AGAP1, MAST2, ARHGEF10L, CDK12, MAP4K3, CDK17, DBI, PIK3CA, AKAP5, IL4R, NKX2-1, KIT, POMK, CDK20, PTPN6, DDIT3, CD40LG, DRD5, GTPBP1, BRD3, ALK, ANXA11, CALB2, STAT5B, CALM3, BRCA1, CRHR2, ASF1A, ARHGEF33, SPI1, GRM7, ANKS3, RUNX1, NEK2, STK17B, ANKS1A, CHRNA5, IRS1, GRM1, CDKN3, CALM2, SP7, TAOK3, AGT, PLK4, MYD88, SP100, DCAF8, BCAR1, MAP2K2, INSC, KSR1, MASTL, GRIN1, IL31RA, MAPK6, CETN1, CHRNA1, GPRC5B, PRKACG, BIRC7, LRP1, IRAK2, GDA, CCND3, ETV6, ACVR2B, MAP3K1, MKNK1, ITPKB, NEK4, LPAR3, BOP1, LRRC27, ABCA4, AREG, RSKR, PRKCB, CALN1, CABP1, GUCA1A, SIK3, GABRQ, FRS3, FYN, AXIN2, IKZF1, EPOR, BCAR3, CDK7, BCL2L11, AJAP1, KNG1, DIXDC1, CDK2, BRD7, PCLAF, GLI1, IGF1R, ATM, JAK1, CHEK1, GORAB, GNAT2, PIDD1, DNMT3A, GRAP2, VAV3, IL2RA, ABRA, ELF4, STAT3, CFC1, CALB1, IMMP2L, EGFR, NME1, ILK, KPNA1, CERK, EZR, DVL2, GNA12, TBK1, HOXB5, EGR1, GPRC5C, CXCR1, GRB10, CDH13, MAK, DCAF5, HSP90AA1, PLXNB2, EIF2AK1, GNB1L, ADAMTS10, ARHGEF37, DSTYK, ING2, JUP, EDA, BCL2L1, ADRB1, DDIT4L, LTB, GCSAM, PTK6, MAP2K5, KPNA4, MAP3K3, HTRA2, RPS6KA3, DMXL1, IRF8, CIB4, IL5RA, CLN3, TBX21, DIRAS2, DUSP11, WHR1, CLMN, RIIAD1, DOK2, DYRK4, ING4, CABIN1, ENKUR, SACK1F, AKAP17A, ADGRL3, TP63, CEBPE, GIT1, PRAG1, GMIP, PDK3, CORO7, GNAI2, IFI44, FOXA2, AGRN, CAMK2B, MYLK2, HIPK2, TEC, PLPPR5, ARHGEF10, FPR1, FOS, CLDN15, MAP3K9, ADRA2A, SHH, PDX1, DR1, RPS6KA4, FLT3LG, DNAI2, CDH5, EEF1D, TBCK, GRIA2, FOXN2, FARP2, ITGAL, DEPP1, ARHGAP18, CUL1, ZAP70, ARHGAP9, ITGA2, CDKL4, TFPT, SACK1G, PTPN21, GHR, CALML3, SGK1, AKAP10, EPHB1, GNAT3, KDM3A, EIF2AK3, FSHR, EPHA10, PNCK, DAB1, STRADA, TRIB2, ANXA1, ACVRL1, ABCB9, KDELR3, BAX, RPS6KA5, GFER, SHC1, AMH, IDE, FBXW11, MAST3, KHDRBS1, EFCAB9, CHRNA4, HYOU1, ADCK1, DDIT4, MAP3K13, MNX1, ARTN, AURKA, ASCC1, GNAQ, PIK3R4, TP73, ASZ1, AEN, DKK1, IRAK4, CLDN12, LCP1, PPP1R17, MAPK1, GNG10, HNRNPA1, DRC8, GORASP1, PKN1, CRABP1, ANXA3, FPR2, CCR1, CHN2, ITPKA, PAK2, DCAF13, ACVR1B, GJA3, GNB5, ADAM10, ARHGAP21, LRBA, DISP1, HDAC4, IL15RA, FANCA, BAIAP2L1, NR2F6, WNK4, ARAP3, CDK16, PRKAA2, CEBPB, FKBP10, SPPL2C, ACVR1, DCLK1, TSSK1B, KAT6B, DNAJC24, MAPK11, ARHGEF38, ARHGAP6, EFCAB13, DGKQ, NICOL1, ADCYAP1, GNG12, AHRR, MEN1, IL7R, NRP1, SCYL2, DAPK1, LIFR, CIB2, CLSPN, SELENOH, RUNX1T1, CLDN17, DLL4, ANK3, POU2F1, HSPB1, ARHGAP35, MINK1, TTBK1, ARHGEF2, ALCAM, NRBP1, DLG5, AKT2, PTPN9, SMAD2, FLT3, CYTH2, APAF1, DCTD, GPX3, HDAC6, STKLD1, MEIS1, GUCA1B, RET, AAAS, FBXW10, LMTK2, BICC1, PTGS2, TLK1, RPS6KA6, CLTCL1, FGD1, AGER, FHOD1, ATG12, PTEN, GRB7, CEP63, GCA, CPT2, PSKH1, CNIH1, SGK3, IL6R, FASLG, MMP9, CDK14, AMHR2, SNRK, GTSE1, GUCY2F, PIK3CG, STAT5A, NFE2L2, ANXA13, NTRK2, FKBP5, MYLK3, DYNC1I2, LCK, GPS1, PRKCD, IL1RAPL2, TERT, KDM5A, ERC1, IRS4, BAMBI, FRAT1, NEK3, PIM3, LGI1, RUNX3, DDR1, AZGP1, FGD6, CASP8, CDC42EP1, BASP1, PAK6, G3BP2, MAP3K2, DTX4, TNK1, ITGA2B, PEAK1, ABL2, HPCA, COPB2, IL33R, EDAR, KLF4, PXK, ARMC3, EEF2K, PKN2, GUCY2C, CHRNA6, CCM2, DLG1, CCR4, DEFB4A, CIB1, AKAP8, CUL3, STK38L, CCNA2, ULK1, DOK1, LRCH2, NRBP2, INPP5B, EIF4ENIF1, IFI16, MELK, BRCA2, ADRA1D, SP1, FURIN, GNB4, NEK1, DBP, CD36, DYRK1A, STK31, EPHA2, CCKBR, ARHGAP24, BRSK1, GALR2, DNM2, PRKCZ, ANKDD1A, CDC37, RARB, HMOX1, CDC42BPB, RHOA, HSF1, KLRK1, BCL3, PAK3, IL10RB, GRK6, CALML6, COPA, FIS1, GSK3B, IHH, GLI2, CTBP2, HIPK3, CHRFAM7A, NEK7, EPCAM, AURKB, IL27RA, AIF1, NKX2-5, CNN3, DCAF6, IKBKB, CALML5, LEP, EMD, EXT2, MAPK7, HNF1A, IGFBP3, IQGAP3, CHRND, BCKDK, KCNIP3, TBX3, DLX3, CASKIN2, PBX2, FLT4, EIF2AK4, ARHGEF11, RNASEL, CRLF2, STK32A, LCP2, MYG1, KIF27, ARHGAP8, CDKN1A, CSNK2A1, WT1, DGKA, CALCB, CDK18, DUT, PTK2, ARMS2, GFRA4, FZD2, CASKIN1, ERF, EVC2, SBK2, FLOT2, ATG16L1, CXCR5, IRF7, ASCC2, ADAMTS4, RABL6, EPM2A, FGFR2, CTLA4, DUSP7, ANKDD1B, MECOM, DAPK2, TRIO, GNG13, CNP, CDC42EP4, HEY1, TESK1, SPEG, CR2, ZFP42, RIOK2, CIDEA, ARHGAP29, AAMP, MMP2, WNK2, TXK, EPHA5, DBNL, ARNT, ARHGAP19, CSNK2A2, TASP1, MLLT1, ASB2, FBXW8, ARHGEF4, JAK2, LMTK3, PTPN4, KAT6A, MAPK3, AR, CRMP1, PRKG2, LHCGR, ARHGEF15, DCAF10, ETS2, EXT1, EPHA8, ADRA1B, KHDRBS3, GRID2, ASIC1, GSPT1, ANKEF1, PRDM2, MAPKAPK2, GPR27, DAB2IP, ROS1, FGB, CSF2RA, FOXH1, IL13RA2, CSK, CD3G, EGLN2, MOS, ITSN1, ITGB1BP2, OXSR1, MAPKAPK5, SRC, PTPN18, NUAK2, ANKK1, BRDT, SMAD3, KLB, HTR4, LPAR1, CLDN25, CRHR1, FLOT1, EFHD2, TGFBR2, LRG1, CIT, EGLN3, BCAM, NRAS, CLOCK, ARHGAP11A, GRK7, DCAF12L1, FGD2, CDC42, CALM1, PTCH1, NR3C1, TRIM24, GABRB1, CBL, PIM1, CHRM1, GRWD1, CLRN1, MRTFA, GNAI1, ARRB1, HSP90AB1, IQSEC2, CETN2, CABP7, WEE1, CDC42EP5, CNKSR1, SRMS, LRRN2, ADAMTS20, CAMSAP3, DENND3, BCCIP, GATA1, RYK, MAST1, DNAJC27, ARHGAP4, CXXC5, KAZN, RBFOX2, CHRNE, PRKD1, IRS2, CSNK1A1, HTR2C, DOCK1, KLF10, GGA1, CHEK2, VENTX, DHH, ARHGDIB, NEK6, DNAJA3, ITGA3, EGLN1, BRD2, IPO7, EFHC1, HAUS7, PASK, HEMGN, CIDEB, CDKN2A, AGTR1, ARRDC3, FOXO4, CASS4, GNE, MYLK4, PYCARD, ITLN1, BAK1, IL2RG, EIF2AK2, ERN2, FZD1, GSK3A, CYTH1, VAV1, VRK2, AVPR2, BIRC3, CDK1, APC2, ARHGEF25, GLI4, E2F3, HTRA4, AKR7L, FOXO3, CCNT1, CASP9, COPS5, FCN1, RPS6KA2, ARHGEF1, LMO1, PTK7, DRD3, EDNRB, PTK2B, LRRK2, ITGB1, L1CAM, G3BP1, EFCAB3, FYB1, CEBPA, BLNK, FKBP9, GUCY1B1, IL1RAP, CXCR4, ANKS1B, NONO, GLRX2, CSNK1E, XRCC6, PRKCI, HMGA1, KLF5, ATAD5, IL12RB2, MAPK13, CYTH4, FAM50A, EPS15L1, GNAT1, AIP, L3MBTL4, AHI1, RPS6KA1, NOTCH4, CILK1, KSR2, AURKC, CASP1, GPSM1, PRKACA, HHIP, FBXW7, CSE1L, FKTN, TRIM33, CASR, BIRC5, CLK4, GNB2, ACP1, VAV2, CNR1, DIDO1, ITGB3BP, FASTK, DUSP6, CORO1A, MYC, GABRA6, KRAS, CAMK2D, DRAP1, KDELR2, NPAT, BDKRB1, CBLB, CHRNB3, EFCAB7, ANG, LRP6, CD44, LTK, CR1, ANXA5, CHRNB4, MACC1, STAT1, BHLHE40, FARP1, CALU, SOX6, ARHGAP31, HPCAL4, GALR1, ITK, ADCK2, DMWD, HIF1A, PKMYT1, HOXB13, DEPDC1B, BRWD3, NR4A1, EHD1, SRPK3, PRKAA1, GRAPL, MPC2, CALCOCO1, ITPK1, FZD3, DIRAS3, MARK4, CYTH3, NTRK3, PIK3R1, ITLN2, CARM1, RACK1, GOLGB1, DUSP19, CSTF2T, LRP12, CBFB, MYO3A, CITED1, ASIP, CDH1, HLF, ADRB2, CSNK1G1, IL18R1, LAT, CAMK1D, CAMK1G, DVL3, GPHRB, GPR173, CDC25B, RAC1, DUSP26, PRKCE, ITGB4, COPS3, STK26, C5AR1, IRAK1, PPARG, ANKS4B, LTA, IQSEC1, LEF1, CLDN24, IRF4, GRM2, FCN2, MLKL, EHD2, ARHGAP1, DRD4, TRIB3, LARP1, KAT2B, CDKL1, LAG3, EVC, LRCH4, HDAC1, PBX1, MIXL1, WNK3, NFKB1, MYLK, CD3E, FOXM1, DUOX1, PKN3, CAPSL, SMAD4, DUSP10, AICDA, DGKB, INPP1, DYRK1B, JUN, EFS, ATRAID, MTOR, GABRA5, CHRNB2, MAP3K6, RUBCN, KNDC1, GTF2I, ARHGAP25, MAP3K14, SIK2, EFEMP1, ERBB3, GEMIN5, ARRDC5, NEUROG2, CARD8, IPO8, CEBPD, L3MBTL1, CTBP1, DCAF4, DNTT, CCR5, CARD11, KDELR1, MAP3K4, SMO, CALR, NEK8, GNG5, CUX1, CAMKK2, ERBB2, ELAVL1, UTP4, REST, LANCL2, PSKH2, APLNR, GRIN2B, AFF1, CDC42SE1, RBAK, ULK2, GRK2, IRAK3, EPHB6, CHERP, STK33, TP53RK, EPAS1, PRP4K, AMELX, ARHGAP28, LRWD1, MAP3K11, GNA15, ALAS1, TEF, MET, BDKRB2, DCC, DTL, GAS2L1, LEPR, PAK4, HOXA13, DGKE, CLDN7, MAP3K8, TLX2, STK16, GRIA3, HTR6, L3MBTL3, MAPK10, PTHLH, CCNB1, TNIK, EHD3, GUCA1C, GNAI3, MAP4K5, AXIN1, IRF3, HSPB2, AMFR, GPSM3, GULP1, MERTK, HCK, CDK15, GDAP1, GPR143, CORO1C, DUSP23, STK3, EDNRA, GOLT1B, GAB1, DVL1, LIMD1, CDK4, HMGB1, FGD4, CAMKV, ABCA1, FZD10, ARHGAP40, CLDN10, CNTNAP5, OBSCN, GRM4, PRKDC, GLI3, FCN3, TEK, GUCA2B, ANXA10, FLT1, HTR7, SRPK2, IQGAP1, HSPB8, GDI2, PRDM16, GNAO1, ARHGAP26, EP300, GNG7, GREM1, TLR3, CTNND1, EPS8, ATG16L2, CD3D, CDK8, PBX3, IPO5, ARHGAP17, LLGL2, NOTCH1, BUB3, CDC73, LRCH1, SP140, ABL1, STK11, FGD3, GAS2L2, HIVEP3, HDAC2, CNTLN, ELK1, IKZF3, EREG, NPM1, LRSAM1, BAG1, CD47, HTR1D, HRH4, TNNI3K, HBS1L, PURA, ARHGDIA, MAP3K15, RIPK2, PTPN3, LPXN, BST2, KIAA0825, HES1, AKAP4, PML, GABRB3, TCF7L1, CSTF1, BRSK2, CHRNA3, ULK3, YES1, ARRB2, DUSP9, CNR2, GRM8, IKBKE, FGA, GUCA2A, ANKS6, HUNK, THRB, CHRNB1, ARHGAP10, SUPT20H, WNK1, DCAF8L1, RIPK1, ERBIN, HCST, GATA2, CRACR2A, PRKCA, IL6ST, CXCR2, MUSK, CCT7, DCAF12L2, LRP8, DYRK3, BAIAP2, KPNA3, CTNNB1, NANOG, ABR, FANCE, CASP3, NRK, DNMBP, COPS2, AVEN, STK4, DOK5, LATS2, PRKD2, ELP2, IMMP1L, ID1, RIOK1, CLK2, GRIN2D, STK32C, GAPVD1, ALPK3, DLG4, ATF6B, WWTR1, ADAM19, HSH2D, NTN1, NOD2, PDGFRA, CRK, CREBBP, LYN, CDKN1B, DNMT1, DGKH, CORO6, DEK, PKDCC, CAPS2, PRKD3, ISL1, DUSP1, CREB3L4, CAMSAP2, MAP2K3, DCAF11, CERKL, GRM3, ARHGAP44, FIG4, GPR55, CDC14A, TAF15, NME2, RPS6KB2, MACF1, SCYL1, ERCC2, NAT1, TCF3, IQSEC3, ASCC3, ECSIT, CYSLTR1, ARHGAP39, DMPK, ADRA1A, ESR2, PLK1, PLK2, BLK, IKBKG, ADCK5, HSP90B1, AKAP7, COQ8A, TRRAP, NLRP3, SALL4, GBF1, ARHGAP15, ADGRL1, IL22RA1, FGFBP1, TFE3, TIE1, RBL1, MAP4K1, GNG8, BABAM2, MAP2K4, PTPN12, ITGB5, BAIAP2L2, CBFA2T3, INSR, SACK1B, CMKLR1, SRPK1, ANXA2, BMPR1B, FGFR3, GUCY1A2, CIB3, SGK2, TESK2, CEACAM6, ROCK2, STK38, ANK1, SELENOI, ATF6, IL9R, HMMR, SLK, STK25, ALS2, GNB3, LRCH3, ACVR1C, NUAK1, HSPE1, RIOK3, UHMK1, OLIG2, CLDN23, CASP8AP2, ARHGEF9, LSP1, EEF1E1, MAP3K19, CREM, ADIPOQ, MARK3, GPR85, NR2E1, FGR, PRKCH, SOX9, POU5F1, GNAZ, ANAPC4, ARAF, PIK3R2, ARHGAP5, EDARADD, DCAF12, HTR1A, CDK6, CC2D1A, TFB1M, SCYL3, AKAP12, BMPR1A, ARHGAP27, PBX4, TSSK3, BUB1B, CAMK2A, INSRR, GPAA1, KPNB1, KPNA5, CSNK1A1L, FAS, CPLANE2, CPSF1, AKAP9, ELMO1, ANKRD1, COIL, RPS6KB1, ARHGEF3, IRF1, ACAP3, BRWD1, MAP3K12, BMI1, HDAC7, CHKA, ARHGEF40, DCAF4L2, DDHD2, DAZAP2, AXL, MYCN, CRABP2, NOTCH3, PAX6, GRIA4, EPHB2, NFATC2, EPS15, EPHA1, MATK, NR5A2, PAK5, MYO3B, CAP2, BACH2, DAPP1, RUNX2, GLP1R, DLC1, LIMK2, ARHGAP11B, TAL1, HCFC1, CIAPIN1, GPRC5A, PINK1, DCHS1, TRIB1, ECT2, FADD, GAREM1, NEK5, CD37, HRH1, CHIA, GRAP, SIK1, IL2RB, LUM, EAF1, FBXW5, IL20RA, ITGB3, MAP4K2, PRKCG, INPP4B, GRK5, CNN1, DCAF4L1, CDC42SE2, PRKG1, CTNNBL1, CAPS, IQGAP2, ROCK1, EPHA4, ITGB1BP1, NEK11, CYTIP, KALRN, LIMK1, EPHB4, PTPN23, GRIA1, AKAP1, CARTPT, FLI1, ARHGEF18, THRA, CANX, DUSP4, ALPK2, GAS2L3, RBPJ, ERCC6, DNAJC25-GNG10, GAK, ALPK1, ARHGEF39, CLK3, LIMCH1, USF2, TLX3, JAK3, CABP2, CBFA2T2, CLDN11, ASAP1, RARG, ARHGEF17, DUSP2, ELK3, EED, CDKN2AIP, TYRO3, BCL2, DNMT3B, ATF3, C22orf39, ANXA4, CAV2, CHRNG, CAMK4, AGAP3, PDGFRB, TRIM28, KRTAP21-1, DDB2, FBXL13, DIRAS1, GTPBP10, HHEX, GTF3C2, IFNGR1, TCF7, RBM14, FPGS, DHX35, CDK19, FOXP3, TAF1, PTCH2, FZD5, CSNK1D, DYNC1I1, CCR6, IGFBP6, APPL1, BCL6, PDK1, CNPY4, CDC25A, PDK4, EPHA6, CORO1B, BRD8, MAPK4, DUSP15, CDKL5, MST1R, HOXA11, LATS1, NBN, CSF2RB, GNA14, MAP3K5, PCBP1, LTB4R2, DTHD1, ECT2L, IGFALS, ICAM1, CAV3, WHRN, COQ8B, KHDRBS2, HK1, APC, KMT2A, GPR52, CSNK1G2, DGKG, LMBRD1, DEAF1, MAPK15, RB1, AKT1, PHKG1, FAF1, TAMALIN, DGKZ, GAB2, NEK10, SUFU, TWIST2, IGFBP2, IL11RA, APPL2, GAS2, IGBP1, FUS, IGFBP5, IL17RD, TLK2, GATA3, FBXO8, HOXD13, UQCC3, STYK1, HEY2, SUMO1, CD4, BAD, ASPM, EIF2A, CDK9, LRRK1, STK32B, DCLK2, EPHB3, MAP2K7, AGTRAP, RIPK4, CRADD, MARK1, DYRK2, PRKCQ, LTBR, CPNE1, GNG4, CLDN18, GFRA3, CNKSR2, FANCC, AHR, ASIC3, ASF1B, IL36R, ARHGAP30, BTK, CDC40, HDDC3, CYTL1, DDR2, CABP4, CRKL, ADI1, HIRA, ERBB4, GNAL, PDIK1L, BTRC, DTNA, FZR1, HSPD1, CSNK2B, PLAG1, ARHGEF12, EDA2R, LRRC4, NLK, DAPK3, GTPBP4, HTR3A, CORO2A, TTBK2, PTPN11, NF1, TYK2, GNG2, MDM2, ARHGAP42, FBXW9, AIFM1, ARVCF, GPS2, ADGB, GNGT1, TNK2, ARHGAP32, TAOK2, CSF1R, PDPK1, TGFBR1, GUCY1A1, STK39, FZD4, IGF2R, ITGB2, PTPN5, CDIP1, CD38, CHP2, HOXA9, YAP1, HIPK4, ERN1, EMC10, GRK3, PURB, RAF1, E2F1, LRP5, ARHGAP12, ATR, STK40, DDX28, CANT1, GNB1, CDK3, DMXL2, RARA, DUSP16, EFCAB6, AKAP13, CDX2, MTG2, TP53, XBP1, FBXW10B, ADORA3, MAST4, CNOT7, MLLT10, STK17A, CLDN8, CNTNAP1, DTX3, ZNF384, TEX14, NACA, DGKD, HOXA4, EFHB, ITGAV, EPHA3, FZD6, FGFR1, NWD2, SAMD15, IGFBP4, HGS, DST, AGRP, CDK5, LNX1, HNRNPD, WEE2, NR4A3, UTF1, CRHBP, FBXW4, ZBTB16, INPP4A, PIK3CB, TLX1, GSTK1, FPR3, CLDN20, CIP2A, PBXIP1, DCLK3, INHA, SIRT1, ELP1, FZD8, HOXB6, CCR2, FGD5, CTNNAL1, GRM5, PTPN20, GAST, EFCAB11, HMGA2, PALD1, MAP3K20, JUND, CDKL2, CXCR3, PRKACB, HINT1, FZD9, HDAC5, ALS2CL, KATNB1, ARHGEF7, EHBP1L1, PIK3R3, ARHGAP36, ARAP2, GARNL3, BCL11B, CNTNAP2, ITPR1, PBK, PDK2, LMNTD1, ARHGAP20, AP2M1, CDC20, STRADB, CASK, ARR3, IVL, NFYA, PLAGL2, CHRNA2, CORO2B, FEZ2, KLF6, CLDN4, DEPDC1

Column: cas0106-1137-sd9.xlsx-ManoList_v3-R5-Unnamed_4
Caption: Table S1. Genes interrogated in custom cDNA-capturing system
Genes (1989): PTAFR, RADIL, BBC3, HYAL1, NAV3, RAB31, DPP6, SMU1, PLCH2, RHOU, SOSTDC1, IRF6, CHD1, NAE1, RLN1, SKAP2, DAZ1, C1QTNF6, MICAL2, RIN2, EPPIN, POM121, ING1, DBF4B, EN1, RGMB, TM2D3, HES7, THBS1, IRX2, USP8, PPEF1, VAC14, TRIM41, NETO1, IFNGR2, PREX1, XAGE1A, TRAF2, ATL2, AQP4, DUXA, ZPR1, STAM2, CERS2, E4F1, PTPRU, RAB1B, RAD51, ITGAM, EGR2, PLEKHG3, CHD4, PPFIA4, UNC5B, DAZ4, MED16, SMC3, FOXP4, WDR72, CTNNBIP1, GATA5, RAB27A, PTPRN, RAG1, NCK1, NFKBIZ, GBX1, PGRMC1, PSIP1, CX3CR1, SP110, TRAT1, DUX4, TRAF1, RBM38, MT1H, CYB5A, WWP1, YBX3, SHISA9, FBLIM1, PASD1, DDX11, TSPAN5, TRIM54, VPS11, SLURP1, HNRNPH1, PCDHA6, FREM1, ZCCHC17, RHPN1, DSTN, IGF2BP1, PLTP, PLA2G7, GOLM1, ABTB1, MUL1, PCTP, RABL2A, NR2F1, SH2D3A, SIM1, VIPR1, SFRP5, TBL3, RALGAPA2, BANF1, HOXD10, RSPO4, CNTN1, RAB40B, PTPRR, RTKN, TSG101, PPP1CB, PLEKHG1, GATAD2B, KLF11, MCL1, SNCAIP, HMBOX1, PSMD10, ADIPOR1, APH1B, RASSF6, MIB2, ZNF106, SYT14, NUP37, CNBP, PHC2, ECI2, SOCS4, CPB2, PPM1A, PPARGC1A, EVX2, MC4R, GFAP, NELL1, ODR4, HMGB2, A1CF, PLS3, XCR1, PPP2CB, RGSL1, OPRL1, DYNC2I1, PPP2R5E, RAB37, CASP12, DGCR8, TOM1L2, BACE1, CDX1, CELF6, FHL5, GTF2A1L, MC1R, SYNJ2, TBC1D31, ZFHX3, TM4SF1, HOXC9, PKD2, IPO11, DMRT2, CTDSPL, ABCC2, RGS4, RGS11, HDGFL2, TENM2, SYDE2, TRIM25, RASA2, TBL2, CDC45, CAPN15, RBBP4, RAB3C, SMTNL2, KAT2A, CAMTA2, NCK2, PDCD10, PPP1R12A, APOA4, HOXD3, HNRNPL, DIABLO, SNRPA, RAPGEF4, RBM24, SHC4, KLF9, ESRRG, TXN, PDE1A, APLP2, RAB39B, DDX4, MTCH1, WDR47, PPARD, NELFB, STAMBP, UNC5A, WDR45, LBP, WDR89, FNDC3B, RGS20, PPP1R12B, PDAP1, NEO1, MC5R, OPTN, CCNB2, SEMA3A, CERS6, TERF1, BCL10, STAMBPL1, NEDD9, RREB1, RAB2A, WDR6, PDCD1, PDE4C, SPPL2A, EPS8L3, BHMT2, RHOT2, ADD1, PDE4D, ACKR3, TMEM101, SH2D2A, GATA6, RSF1, SYNGAP1, SASH3, ELAVL3, ZDHHC13, PPFIBP2, MAPKBP1, RAB4B, PTTG1, ACIN1, UTRN, TBL1XR1, SEC11A, CLDN1, ATF1, GAS7, PPP2R2C, NMB, VCAM1, EZH2, CTDP1, NBEAL2, SQSTM1, SPRED3, RAE1, PPWD1, WDR20, FEZF1, NDP, STARD6, SPAG16, EIPR1, RAB5C, RAP2A, RALGAPA1, PEX13, VCP, ARX, RRAGC, ARGFX, RGMA, ANKRD12, TOMM34, RASIP1, DHX30, OXT, MAPT, ELAVL2, RAB25, MRAP, ARL6IP6, SEC31B, RAPGEF2, SPHK1, RAB9A, STARD8, PRPF19, TSHR, GTPBP8, PLCE1, RASGRF2, GBP5, PLXNC1, ERAP1, RBBP5, GHSR, STRN4, RHOBTB1, PWP1, STRN3, ZNF423, MRAS, FOXA3, RANBP17, ROPN1B, SEC31A, SNX9, NET1, GSC, EMX2, DDX49, HOXD9, PYY, ATF7, TAGAP, DEDD, BEGAIN, TFG, RRAS, CDKN1C, STAT2, OSBP, RGL2, RAB8A, IRF5, SCAF4, TXNIP, ERCC3, MS4A5, DACH2, PPFIA2, SMTNL1, MED14, RASL12, XIAP, RTN1, MICALL2, WDR5, ELF5, HNF4A, RND3, SIPA1, FOXC1, ILF3, USP10, LDB2, RAB26, WDR19, MS4A7, MTNR1A, SEC13, PLXNB1, DMBX1, CREB3L1, STXBP5L, STAC, WAPL, ADSL, RAP2C, MDC1, WIPI2, PRKAB1, ESX1, CCN5, TRIM22, RAB40C, SCML2, ATF2, NECAB3, DIP2A, PRKAR1B, WDR76, WASL, ZZEF1, ABCF2, CSTF2, C11orf68, PDIA3, MICALL1, RASGRP2, TCTN1, IFRD1, PLPP5, TESC, NBEAL1, RAPGEF1, PARD6A, TERF2IP, KLF17, OCM2, MTMR8, ASAP2, NLRP10, PPP1R16B, SAMD10, DDX53, KDM1A, RGS9, DAW1, RALBP1, WDR91, CELF5, LBX2, DDX20, DUX5, NFE2L1, TXNRD1, AP1M1, PTPRF, BARX1, ADAMTS13, SYNE2, TFPI, SPCS2, IRF9, GTF2H1, TUT4, KLF14, PDCL, PTPRE, S100A9, HINFP, BARHL1, SFN, WDR74, NECAB1, CUX2, BATF, ASH1L, SH2D4A, RABIF, ORAI1, HSPA5, CITED4, NR1D1, RAP2B, SMAD5, TAB3, SMPD1, FBXO31, PILRA, ERCC1, PSD, SORBS1, CHRDL1, CENPU, BCL11A, RAB29, NUP214, HOXA5, SCML4, NCAM1, MTMR7, GFM2, XPA, FIZ1, ERLIN1, TMSB10, PTPRM, PPP2R5C, RAB11FIP3, TAAR5, CARF, STIM1, SDCBP, TRAF5, MAPRE3, HMG20B, ARID3A, RHOT1, SEH1L, MCF2, GSC2, HTATSF1, SOCS2, RABL3, VSNL1, TOM1, HOMER2, NMD3, PDE9A, SECTM1, RHBG, PTPRS, RCN3, TLE5, REPS2, STT3B, LCORL, SNX17, RGS21, RALA, PLCL1, USH1G, SHE, RALB, PPARA, CSDE1, FOXQ1, TNR, PLAUR, PLEKHG7, UTP15, OCRL, PDE2A, ABCF1, TRAP1, RYR1, CLU, PCDHGC3, CFLAR, RASL10A, EOMES, PTP4A2, RAPGEF3, NR4A2, DTNBP1, CMTM4, PSD4, FUT8, SAMD14, ZCCHC14, NNAT, TNFAIP6, CELF2, MITF, ANAPC5, KISS1, TNPO1, PEX7, HNRNPDL, RGS12, HDX, FOXS1, DDX19B, NISCH, S100A6, RAD21, MTMR3, STAM, KCP, SHANK3, WDFY1, WIPI1, ADNP, PDE6C, USP32, UTS2R, PARVB, ANTXR2, HOXD4, ZDHHC17, RGS2, KEAP1, CPAP, PHLDA3, VCY1B, TP53I3, PA2G4, BPTF, PAXBP1, BATF3, TOLLIP, PPP5C, PTPRQ, TSPAN2, JMJD6, TLE2, CFAP52, HOXD12, PPP2R2D, IRF2, RNGTT, TFF3, CTR9, RASSF8, NUP98, SPATA4, DNAI4, PLCG1, RGS16, AIRE, RHOC, TSPAN4, SYNRG, NPAS3, CLCA4, HDAC8, HOMER3, MAL, GTF2E1, CPEB2, FEZ1, STARD13, RAG2, PDE6A, NELFCD, MAFA, PARK7, ZIC3, YBX1, DUX3, WDR13, PDE6B, DUX1, DBX2, CFL2, RTN2, TMEM102, EEF1A1, PRKAB2, RASSF2, HIF1AN, PLXNA3, PTPRZ1, PPL, TSPAN6, RSU1, PPP1R2, TRIM13, RAB27B, KLF12, ITCH, BMF, RGCC, PLAU, SHC3, HOXB1, UACA, SAMHD1, WDR77, RLN3, PLEKHG4B, SPATA21, WDFY2, SPATA13, SCUBE2, RASGRP1, TNFAIP1, SMAD7, NLGN4Y, DBX1, CDH3, UBR1, SOCS3, TRAIP, HACD1, RAB22A, WDFY3, RGL1, TNKS, GATAD2A, PDE7A, HSPA1A, SH2B3, BID, SH2B1, HEXIM1, PELO, OPHN1, EGR3, SNAI1, POC1B, SNURF, MPDZ, SUPT6H, PTPN22, U2SURP, FHIT, RRAGB, DEFA1, PLD3, USP11, IGF2BP2, LHX2, TAGLN2, BAZ1A, EEF1B2, DLX2, HES4, RAP1GAP, RADX, ADA2, HAP1, PLXND1, AP1B1, PDE5A, PKD2L1, HPN, PLAA, PEBP1, PER1, MTMR1, NLRP12, SLAMF9, LGALS3, PIGP, VCX2, NUDC, HSFY2, IRX5, GAB3, SLA, HOXA7, PLEKHG5, REPS1, UTS2, ZMAT3, GTF2A2, MS4A2, PRKAR2A, VPS8, HDAC9, TRIM63, RANBP9, LARGE1, RCN2, NECAB2, SAMD12, RAB43, TSPAN7, PDE11A, PLCB1, SPRY1, PAX3, PDE7B, SAMSN1, RAB3D, TSPAN13, HOXC13, PEX11B, MLH1, PTBP1, NBEA, IKZF4, RACGAP1, S100A4, ZFR2, RSPO3, CREBRF, SCML1, SIT1, PLEKHG4, CALCA, HNRNPAB, STRAP, RRAD, CFAP44, CCN6, TSPYL2, EYA3, GFRA1, SMAD6, SLIT2, DNAAF4, ADAM17, WDR38, RASGEF1A, RAB15, SH3GLB2, RALGPS2, TEX2, PEX14, VSTM1, BACH1, INTS9, TSPAN9, YWHAE, RHBDL3, SPECC1L, PCDH9, HNRNPU, WDR27, PDE8A, ASPN, NUP62, SPG11, PDE3A, TNS2, ROPN1, RIT2, MPPE1, SHISA5, SMARCA4, RGS9BP, GSX2, PLD4, BAALC, MICAL3, PDCD6, WDR4, CDKN2B, NCOA3, BARHL2, GFI1B, NAGK, FOXA1, HOXD11, IGF2BP3, SNRNP40, RGS13, WAS, PDPN, SMPD4, RELN, CTCFL, WDR5B, RALGPS1, ID3, MCF2L, NCALD, WSB2, S100A10, SRGAP3, SIPA1L1, PTGFR, RAB14, WDR18, PPP2R5A, RCVRN, RGS1, RAB33A, FKBP2, PTPRH, XPO1, PKIG, VAPA, YWHAZ, ATOH1, PLXNA1, NEUROD1, DPH7, RAB28, TMEM9B, PIAS3, EVX1, KLF13, SH2D5, FOXD4, MTMR6, APOL1, CLEC1B, KDM4B, SMN1, CCDC59, SIPA1L3, TRIM32, NFAT5, BEST1, WDR45B, CNOT2, ZNF33A, PLS1, PLCB3, RNF7, DOCK9, EPS8L1, HOXA3, PILRB, SOCS1, ADNP2, SMARCA5, TPTE2, PLXNB3, WDFY4, CLDN2, ICOS, DCP1A, RAN, KLK5, WDR3, PARVA, NUDT6, S100A5, MPP1, RABL2B, PDE3B, PARP1, P2RX4, PANK2, DNM1, TXNRD3, TLE3, MT3, PTPN14, DPH3, TNC, PREB, CENPA, PKP1, BAG5, BCOR, FEV, CERS5, LBX1, DLX4, HDAC3, VCX3A, RERGL, PTPDC1, PLEC, MADCAM1, TENM1, PLD6, SPCS3, PRMT7, TYROBP, HOXA1, TAC1, TSPAN15, DDX47, RAP1A, CDCA7L, RGS5, PLPP3, RAB40A, WDR49, SSRP1, STIM2, BNIP1, ATF4, ROPN1L, PTPRA, MICAL1, RUNDC3A, IFNLR1, TIAM2, HELT, MC2R, PPP2R5B, NPC1L1, PAM16, WDR55, RORA, WDR54, RHOV, STUB1, CEP55, PLEKHG2, STARD7, DMTF1, SH3GL3, PI4K2A, PTPRO, PCDH11Y, ALX4, RGS10, PPP1CA, RHPN2, IRF2BP1, HNRNPM, ADORA2B, SFMBT1, HERPUD1, UNC5CL, DPRX, SLA2, RAP1GAP2, PTPRC, TMED4, GRIN3A, MTM1, PRMT2, GPX4, TRIM2, NPY1R, DPF1, RAB18, GSX1, GPLD1, VIPR2, RAB9B, PECAM1, PIGX, GPX1, WIF1, DAZ2, YWHAB, COPS8, RASD2, SPRY3, BEX2, GDPD2, TICAM1, RASSF5, PIK3C3, PEA15, RASGEF1C, TIMM8A, SHANK1, SHOC2, ETV7, ACP5, HOXC8, SCEL, RAB5A, NRN1, ZFYVE16, DCN, PITPNC1, GCM1, HOXD1, RFXANK, BCL9, NRGN, GABPA, ABCG2, ELF3, NLRX1, TIAM1, PNRC1, SPN, MACROD1, NUCB1, RAB6C, GTF2F1, SNX13, TJP1, SNRNP200, USP28, GC, ADAM9, ISX, SH2D1B, GRIPAP1, HOXA2, TBL1Y, VCY, DNPH1, IRF2BP2, PMCH, TSPAN12, SPPL2B, PTPN7, CDC6, HMX1, CITED2, CSRNP3, ENPP2, RASA4, PLPP2, TAF5L, ZYX, MAPRE1, NCOA2, TIRAP, TAGLN, LHX5, P2RX1, HIC1, ARFGAP3, KHSRP, KLK6, PLCG2, RASAL2, TBKBP1, WRN, ELF1, DLX5, SKAP1, TP53BP2, PIK3CD, DICER1, RHOBTB2, PREX2, NDFIP2, CCR3, NOL10, EBF3, WDR43, HES6, NCR2, C19orf33, OBI1, NFKBIB, VCAN, RAB42, WDSUB1, RAB41, RAB17, YTHDF2, DDX3X, RASL10B, DGCR2, PRMT8, CERS3, RAB20, CBX3, PSD3, SRGAP2, HOXB7, ONECUT2, DGUOK, PEX19, FHL2, RGS7BP, TPTE, HOPX, HMX2, USH1C, IRX6, WDR1, TBL1X, NLRP9, IRX3, TNKS2, DNAI3, PCP2, VTN, ELAC2, MSN, RAP1GDS1, MTA1, PLXNA4, MCFD2, ARID2, RAB11B, PGR, TAX1BP3, OPRM1, UTP18, ELN, CDH17, SEC23IP, WDR35, PLEKHH3, RRAS2, RAB7B, EOLA1, NR2E3, HTATIP2, WDR7, PLCL2, PTPRN2, SPECC1, TNN, SCGN, SEMA3F, RIT1, WDR64, ELP4, CREB5, TLE1, DPF3, NR1I2, SNAI2, DBN1, WFDC10B, STOML3, NKIRAS2, FOSB, NCOA1, HTR1B, RPA1, TEP1, PDE1C, CTF1, EPN1, HDC, SFPQ, E2F5, HTRA1, PLXNA2, HBP1, HSPA4, TSPAN1, SCMH1, ALX1, SGMS1, PCSK5, CELF4, TRAF3, PLCD3, SCUBE3, GNLY, RHOD, SYNE1, SPAG1, SAMD7, PTPRB, DNM1L, ELAVL4, PAAF1, LDOC1, RGS22, E2F6, SKI, NR1H2, LDB1, DDX6, RASA1, CYLD, FGFRL1, AK9, SIPA1L2, RASEF, CBX5, RAB11A, TRAF7, CFAP251, IRX4, BOLL, CHPF, GALNT17, RAB7A, DDX3Y, STAP1, JUNB, TGFBR3, ABCC1, TMED2, DIAPH1, MSLN, DDX42, CTTN, PSMB9, SEPHS2, MS4A3, ATRN, NCKIPSD, SGSM3, NEDD1, NAV2, TM4SF5, SIAH2, MPL, PSD2, CRELD1, PPFIBP1, WDR88, CSTF3, RRP9, HOXC12, MAPK8IP3, S100A11, PIAS1, MCM3AP, GPBAR1, UNC13B, RAB6A, NWD1, RASAL3, PPFIA3, PLCB4, SIGIRR, ANTXR1, SPRED2, DPH2, POC1A, LEMD3, DDX25, SRI, PPP1R1A, HOXD8, RAB13, DCTN1, RASGRF1, GM2A, RAB34, PITRM1, PDE1B, NUDT1, SAMD9, CMTM5, TOPORS, CHD6, UBR5, CDCP1, CREBZF, CXADR, THOC6, BUD23, PDE4B, SFMBT2, PPP1R9A, PER2, SH3BP2, STX2, CHD2, ID4, UPK1B, RNF38, ETV1, MCHR1, NGEF, RHBDL2, P2RY2, IL1RN, AIFM3, PPP2R5D, MAPRE2, THBS2, RAD51C, SHF, S100A12, IRX1, GRHL3, TGFBI, GTF3C5, DYNC2I2, P2RX3, PGAP2, PAX5, MAZ, RAC2, SORBS2, FBXO32, ABCC6, FUT2, NOD1, BSX, HERC6, STMN1, S100A13, MLST8, PKD1, HOXB8, PPFIA1, CIITA, SAV1, FOXC2, RAPGEFL1, RNF14, SPPL3, PTPRD, MAPK8IP1, P2RX6, NPAS4, NFKB2, HOMEZ, WDR17, PEX5, WDR62, SNUPN, CMTM7, TRIAP1, TM4SF4, HSFY1, RASAL1, E2F4, RASSF1, RHOQ, LHX4, DPYD, WDR86, BTBD9, DDX17, TMEM79, DDX1, HDAC11, DMP1, SAMD8, WDR48, WDR44, WDR25, PIP4K2A, PNPLA2, GBX2, CREG1, ILF2, YWHAG, WASHC2C, DAZ3, TBXT, NCR1, RIN1, FOXL2, ABCB11, DDX31, PIGR, TAGLN3, PWP2, LETMD1, HOXC4, FOXI1, XAGE1B, PCNP, DDX41, RGS17, RETN, RASGEF1B, SPP1, TIMP1, SNX14, MIOS, ERRFI1, WDR53, TFAP4, REM2, AFDN, MTRFR, FHL3, TANK, MAVS, MSH6, PTGES3, SCUBE1, RGS7, RAB12, IRF2BPL, WDR12, COP1, WASF2, MEIOB, WDR59, BCL2A1, WRAP53, UBAP1, MAF, ADAR, PPP2R2B, RNMT, CASP10, EQTN, KNSTRN, MEF2A, RAB10, LHX6, RASL11A, WDR41, ASAP3, RND2, PLEKHB1, TP53BP1, ITGA6, RAD50, PXN, HOXC6, DRD2, PARVG, PLSCR1, TBX5, CPNE7, NR5A1, FRAS1, DPPA3, SEC11C, DHRS2, PPEF2, BUD13, DISC1, PRKAG1, TACSTD2, GTF2IRD1, STARD10, NFAM1, ALX3, ELK4, PARD3, DDX21, RGS3, RAB35, BARD1, ABT1, AP1G1, CEP43, BRMS1, NREP, PI4KA, RASSF4, NR1I3, PRPF4, NPAS2, VCX, AEBP1, SH2D3C, YWHAH, HOXC11, DKK3, RAB3A, RASA3, CCNC, LAMTOR3, NGRN, YWHAQ, WRAP73, RAB4A, TMED1, ABCB4, NR1H3, THOC1, GRSF1, CCN4, BARX2, CCNL2, SH3GL1, PNOC, STRN, RASSF3, PLD1, TULP4, RERG, SH2D7, TBX1, FOXN3, RHOH, RAB8B, HSF4, PIN1, HNF1B, STAT4, RASGRP4, NPC1, RAB23, MX2, CCNE1, SHANK2, COPE, ROBO1, WLS, MCC, CRX, RAB30, PEX11A, EMX1, FMR1, MALT1, ARID1A, FAM3B, HACD3, VWA8, CARD9, WDR82, INS-IGF2, PHB1, P2RX5, PARL, URI1, RAC3, DNAJC2, SH3GL2, DHX16, UNC5C, MTMR2, IL22RA2, SUN2, SAMD3, RAB21, SRF, HOXC10, NES, TICAM2, SH2B2, UPK1A, FXYD4, MPP3, PGS1, RPTOR, PLRG1, PHIP, SKIC8, INSM1, TSPAN3, SHD, CUL4B, WSB1, RAB5B, SRGAP1, PPP4R1, MRE11, HSPA8, TOP2B, PLPP1, SOCS6, FANCL, GLIS1, PHC3, PTGES, THEM4, RHEB, RCAN1, PHC1, PTPRT, HLX, CREB3, THAP12, SIL1, COMMD7, WDR70, SPRY4, RALGAPB, CFHR3, CTIF, ATF5, TRIM55, CENPM, RHBDL1, CALD1, WDR87, WDTC1, SAMD4A, RELB, CMTM1, ANP32A, SCAI, PPP1R1B, RGS8, PNMA3, ARFGAP1, OSMR, CENPF, PTPRK, CALCR, FGFR1OP2, ATXN7L3, EHF, PTPRG, STMN3, DDX54, RAB38, SH2D6, MYRF, CFP, FOXP1, SHB, STARD4, PEX6, TRAF4, FOXP2, RASD1, WDR46, NCOA6, NPAS1, HSF2, RGS14, XPO7, PPP1R14C, GGCX, NINL, PDE8B, MSC, IL1R2, DCAF1, HLTF, PTPMT1, NR3C2, RASGRP3, ESRRA, RASSF10, FIBP, THOC3, ADAM12, SARM1, SHC2, DFFA, WDHD1, DPF2, RAB2B, CIZ1, ERLIN2, FHL1, TRAF6, STARD3, RGS18, NLE1, BBX, PLCZ1, RHOB, ETV3, EFTUD2, ESM1, DHX36, RAPH1, LEUTX, SPCS1, RCN1, STAP2, TMEM232, STAB2, ARHGEF28, PLCD4, PTPRJ, SCAP, GIT2, C1QTNF3, PI4KB, HOXA6, SMURF1, S1PR3, SEL1L, GTF2A1, SH3BP1, GGA3, TAB2, SH3GLB1, BTF3L4, BHLHE41, PAK1IP1, RAB1A, RHEBL1, BEX4, KLF1, LHX3, TMX1, WDR26, ENDOU, PRLR, LHX1, CHD8, CLP1, PTP4A1, WDR83, REM1, WDR75, CCND2, RAB32, SIRT2, KLF2, SPRED1, GTF3C1, DOCK8, WDR90, PTH1R, ATRX, CCDC50, MKLN1, SOCS5, TSPY1, SAG, EN2, RAB40AL, TSPAN16, MFAP4, STARD9, CDCA4, RANGAP1, APOBEC3F, IFNAR2, WDR11, P2RY12, DNAAF10, STARD5, INTS6, RGS6, GABPB1, BAZ1B, SORBS3, RFWD3, STAR, TSC2, NSL1, NUP43, SFRP1, PPP1R1C, HAMP, NUP42, TENM4, SCGB1A1, NPHP4, FUBP1, PRKAR2B, NR1H4, TRAF3IP3, CHFR, TSPAN8, HOXB2, PRDM4, NPHP1, DHX9, RAB3B, SEC24A, ADGRE2, PIP5K1A, PPP2R2A, NKX2-3, MPP2, PIP5K1C, PTP4A3, ACAN, ITGA11, WFIKKN1, PLA2G1B, RAB19, DAB2, CNOT4, HOXC5, ASCL3, RGS19, RAB24, FKBP6, TSLP, TRADD, MBD4, RAB33B, PDYN, PLEKHG6, BCAS3, SCAMP5, HES5, SH3BP4, DACH1, SASH1, PENK, RTKN2, UNC5D, OCM, SMC1A, RASSF7, BANF2, PLCB2, TLE6, CADM1, PPP3R1, SH3BP5, MDM4, DCLRE1C, SMTN, TRIM38, PSTPIP1, RSPH4A, EHMT2, TOB1, THAP7, RGL4, GTF2H3, GFRA2, CRELD2, SAMD5, GTSF1L, APOH, GTF2H4, MTSS2, PRKAR1A, SEC22A, GMEB1, TRIM3, PLA2R1, DRGX, RALGDS, ARID4A, HAX1, KLF7, CDX4, PRAF2, RBBP7, TM2D2, HR, PLD2, GTF2H2, LRIF1, RYR2, ZBTB4, CHD3, PPP3R2, SAMD4B, NODAL, PAG1, LGTN, PLCH1, NKIRAS1, MAPK8IP2, PDE6H, WDR31, MIER1, SNX27, MBTPS2, ADAMTSL2, CELF3, ZSCAN5C, RAB36, PTGER1, RAPGEF5, RGL3, DLX1, S1PR5, TNXB, LCOR, SYDE1, TYMP, STXBP5, RAB6B, MTX2, ATF7IP, BATF2, MMS19, WDR24, RAPGEF6, CBX1, SAR1A, TRIM23, MTMR4, BRF1, JAG2, PLCD1, ENY2, GRIN3B, WDR33, CMTM3, DAP3, TLE4, DLX6, ETV4, IGFL2, POU6F1, RIN3, ATXN1, BCAS2, PEX26, TSPAN31, ENG, MADD, PLCXD3, RHOJ, NDFIP1, HMX3, SPRY2, BTF3, PDE10A, ASAH1, PEF1, MBD2, SH2D1A, NGFR, CLEC7A, MTSS1, HESX1, CHTF8, NLRP14, MSH5, FIP1L1, ABHD14B, STAT6, CNMD, GFI1, DPH5, MX1, RHOF, ACTR1A, RASSF9, ISL2, TGFBRAP1, GPER1, FYTTD1, DCAF17, SOCS7, KLF8, SIM2, PER3, NDRG2, RHOG, JDP2, C1QTNF7, RND1, CELF1, BANK1, SNX25, TREML2, WDR37, CASP2, WDR36, RANBP1, NR2F2, PDE4A, EYS, PIAS2, CFAP57, GINS3, APOA5, KLF15, RBPJL, BNIP3, STYXL1, RAP1B, SAMD1, PLCXD2, MCF2L2, TAF5, SAMD11, UCN, BEX5, GLIS3, PRPH2, WDR81, RAD18, HABP2
